Source: Rummagene, which extracts columns of genes from supplementary tables. Genes are given as human symbols even where the study used another organism, and not in the table's order.

Genes (10): CD5, CD79B, CD70, CD80, CD83, CD47, CD79A, CD6, CD81, CD74
Column: NIHMS2003533-supplement-MMC6.pdf-13-CD46

Genes (15): COPS6, COMMD3-BMI1, COPS2, CLU, COPS5, COL7A1, CLEC4D, CLEC4E, COPS3, CLPTM1, CLEC4G, COPS4, CMTM7, CLEC7A, CLNK
Column: NIHMS2003533-supplement-MMC6.pdf-14-CLEC2A

Genes (13): POLR2A, POLR2I, POLR2K, POLR2F, POLR2B, POLR2E, POLQ, POLR2C, POLR2G, POLR2L, POLR2H, POLR2J, POLR2D
Column: NIHMS2003533-supplement-MMC6.pdf-16-POLN

Genes (24): SLC30A9, SLAMF7, SMARCB1, SMAD7, SOCS3, SOCS2, SLX4, SOCS1, SLAMF6, SMARCA4, SLC22A13, SMARCE1, SMAD4, SLAMF8, SMC1A, SLC46A2, SLC11A1, SLX1A, SMUG1, SLC7A1, SLC25A13, SLC38A1, SLC15A4, SLC39A10
Column: NIHMS2003533-supplement-MMC6.pdf-17-SLAMF1

Genes (30): PMS2, SLC17A5, TP53, SAMHD1, CPT1A, CYP17A1, RECQL4, DRC1, APRT, P3H1, DNAH1, PC, DRC2, ATP13A2, ELP1, CTSC, DNMT3A, MYO15A, CSPP1, ETHE1, NFU1, NOTCH1, PIGV, PLOD1, ALG6, NAGLU, MNS1, TREX1, AHI1, XDH
Column: NIHMS2003533-supplement-MMC6.pdf-18-Gene

Genes (13): TTLL5, CACNA1G, F5, MECP2, PTPN11, POT1, TP53, RP1, TMIE, RMND1, QARS1, DDC, CPS1
Column: NIHMS2003533-supplement-MMC6.pdf-19-LAMC3

Genes (40): GLMN, TTC21B, ARHGDIG, RGS11, NOM1, ATP13A5, ITGA2, CD19, FBP2, CAPNS2, HOXB2, IFT172, TREX1, KIF18B, STX11, DNTTIP2, RTKN2, HEATR6, FGG, NR4A2, GPRC5A, SLC7A14, ADCY7, ANKZF1, TMPRSS3, SULT1A2, MTMR2, TSNAXIP1, SOBP, IDH1, LMNA, CUBN, ADAMTS17, UTP14C, PXK, TSPEAR, SNUPN, GBGT1, HSD17B13, ALPL
Column: NIHMS2003533-supplement-MMC6.pdf-26-Gene

Genes (48): SI, WASHC4, HTN1, PCDHGA11, ONECUT2, PCNT, CAT, SLC6A4, COL21A1, HYDIN, PRCD, ZNF658, TRPM4, KCNH4, ABCA7, SYCE1L, SLC25A25, IFT46, GOT2, ABCC3, LDB3, OTOGL, SERPINA7, TMEM98, NF1, ADGRE1, TBXAS1, KIF17, RAI14, ASPM, CLDN4, NRXN1, KIF26B, TWF1, MTRR, DDX50, SYNE2, MYH3, SPG7, ADGRV1, MNS1, SLC5A1, EPB42, DPYD, CYP4A11, PLS1, CYP1A1, MYO19
Column: NIHMS2003533-supplement-MMC6.pdf-27-LAMC1

Genes (42): TWNK, CAPN3, CLCC1, PKD1, AHCTF1, TEX52, PDIA2, EVC, COL11A1, COL4A1, DAP, CYP17A1, CSF3R, AP3M1, SCYL1, FRMD5, UNC93A, CIT, FBXL6, DCC, SPTB, MYH2, PYROXD1, MTMR4, CPLANE1, ACSF3, TMEM184A, ZFHX2, P3H1, TMED3, CFH, POLG, MGAT4D, COL9A1, KCNT1, ASPSCR1, CCDC87, TTC6, IL17RB, MUC5B, CFAP161, EMC1
Column: NIHMS2003533-supplement-MMC6.pdf-28-ABCB4

Genes (41): LPIN3, HK1, HTN1, TJAP1, COL4A4, IFITM10, SMARCE1, CERKL, SEC23A, TMEM225B, CARS2, ZNF584, PLOD2, FAM9B, GLMN, MAD1L1, FBN1, OCM, EXOC3L1, LPP, TULP1, PAPPA2, TENM4, ABAT, MYO1H, ZC3H18, MPRIP, SRRT, SERHL2, ST3GAL5, FAM227A, B4GALNT1, BCO1, ANO10, GRAMD2B, ACSM3, CP, PROKR1, SLC25A2, TRPV1, MTHFR
Column: NIHMS2003533-supplement-MMC6.pdf-29-COL18A1

Genes (41): AAAS, CCAR1, FSIP2, DRC1, SLC5A2, CCDC27, BACH2, WRNIP1, MCPH1, ASPN, BLNK, PRR23B, PASK, OXR1, GDF15, FANCM, MAJIN, PSG4, CAPN10, KRT4, DBF4, FAT3, AJAP1, SLC16A8, PAH, NEFM, ADAMTS10, D2HGDH, MYO7A, MAK, BRAT1, TIAM2, MYH15, SPAST, AFG2A, ABCC8, MOCS1, TRIM63, SLC24A1, APOC3, RYR1
Column: NIHMS2003533-supplement-MMC6.pdf-30-TTR

Genes (50): MKS1, SERPINA9, HYDIN, ALS2CL, MLKL, LIPA, IFT27, PTGIS, ANKRD36, HELZ, TMPRSS12, FAN1, CP, CYP11A1, MVD, RASL11B, AGBL1, PADI3, UBA7, F2, RAI1, INPP5E, GATA2, DHX8, HMBOX1, HDAC5, TMPRSS6, CATSPERQ, MYO15A, ALDH5A1, ETHE1, SCN5A, SLC6A19, SLC45A2, MZT2A, SEMA3A, MC1R, PKD2L1, GDPD4, ADAMTS20, TALDO1, MYH7, HBD, SRA1, ZNF211, DRC5, URB2, P2RY13, SH3RF2, TRAPPC2L
Column: NIHMS2003533-supplement-MMC6.pdf-31-CCDC88C

Genes (46): ALG12, GUCA1C, HRG, HYCC1, CYP4X1, ALKBH5, CYP24A1, KANK4, NECTIN4, ZNF519, SEPTIN9, CABYR, BTNL8, MRPL39, MYO7A, GTF2F1, COL28A1, IGHMBP2, ALOXE3, FARS2, IFRD2, CELSR2, ESYT3, MYBPC3, PKD1, HADHA, TPTE, OR14K1, ZNF433, VPS35L, NPHP3, DNAH8, SLC29A4, CHAT, COL4A1, WNK1, COL21A1, IRAK1, RTEL1, LTK, ATP6V0A1, ACSM2A, HOGA1, MAPKAPK2, AHCY, KLRG1
Column: NIHMS2003533-supplement-MMC6.pdf-32-MAP1LC3A

Genes (48): EARS2, SCN4A, NTNG2, BMPR1B, RMDN2, C1S, SCAF1, FBN3, SLC17A5, DBF4, WDR6, SIGLEC16, IFT122, CFAP54, EXOSC1, MRGPRD, TRIM62, CFAP46, KLHL41, HMCN1, ITPR3, NF1, TMEM192, COQ8A, ZNF669, APRT, FECH, TOP2B, DRC3, SC5D, RBMS1, TDG, FOXP2, CCDC136, ZNF142, MYLK, ZNF677, INSR, MSH4, NIPSNAP3A, SUMF1, OTOG, ARHGEF10, GNPTAB, TRUB2, SLX4, DNAH3, KLK2
Column: NIHMS2003533-supplement-MMC6.pdf-33-IHH

Genes (48): SMPD1, RLBP1, TRUB2, INSRR, MMP25, GOLGB1, FLNC, CHD6, ARG2, RDX, UPB1, TBXAS1, MROH2B, TUBA3E, UBA5, PTPN11, SLC49A3, MAP3K15, MYO7B, NDUFA12, B3GNT3, SNAPC2, NEXN, GLIS2, AIFM1, SLC7A3, APC, SHROOM4, IKBKG, MOCS2, LAMB3, ATG4D, GJA1, SVOPL, SCN5A, TPTE, GTF2E2, ACOT13, GRM6, SFI1, GBE1, FGG, NTRK3, BUD23, RCCD1, PCNT, SLC26A5, CAMSAP1
Column: NIHMS2003533-supplement-MMC6.pdf-34-ZNF211

Genes (47): MICAL2, RECQL4, SIM1, GOLGA6C, TMEM186, OR8K1, RIOK1, DTHD1, ACVR1C, SLC26A1, SCAF11, PLB1, TEC, CFTR, POLR2F, SATB1, LYN, OXA1L, ANKRD33, NOTCH1, IGHMBP2, RPIA, ABCA12, SDHAF2, ANKS6, GHRHR, VWF, COQ6, HADHB, LRTOMT, SLC16A8, MYH13, P2RX1, OBSCN, ADGRF3, HEATR4, ZNF513, KIAA2012, POMC, PLS1, MYH1, ATN1, SMTNL2, KCNQ3, TMEM237, FBN1, GAS2L3
Column: NIHMS2003533-supplement-MMC6.pdf-35-ZNF587

Genes (48): PTEN, WDR11, PROC, F2, PCNP, IQCE, FLNB, OTUD6B, NFU1, NDUFA11, TMPRSS15, ZNF780B, SULT1C4, IKBKG, HK3, PDE8B, SLC25A45, FCRL5, AHR, ACVR2B, RIPOR3, KANK1, COL16A1, SLC9A9, UXS1, EFCAB8, TRAPPC13, ARRDC2, ROR2, LOC102724197, SLX4, NECTIN1, SEC63, SMO, ANKZF1, LY6E, NOTCH1, CD1B, ARHGAP24, SYT3, PTPN7, PDE1A, NOL4, NARS1, RDX, LACTBL1, NR3C1, VCAN
Column: NIHMS2003533-supplement-MMC6.pdf-36-TEX9

Genes (49): MTO1, FASN, ESYT3, HERC2, UPB1, SSR4, ADAMTS14, ITGB4, ZNF790, IGSF1, FNDC8, FSIP2, ARHGEF26, CACNG3, MED25, EP400, SERPINF1, CUBN, CELSR1, GEMIN2, CACNA1H, SLC12A1, ADAMTSL2, DHODH, RAB25, CHST11, ABCC12, LAMA4, ARID4A, ACE, ANXA6, SKIDA1, EID3, DNMT3B, FANCI, RPGRIP1, CCDC40, SLITRK1, LRTOMT, NUS1, LMNTD1, TSPAN9, MYH4, PTGER1, WDR90, CNTNAP1, BANP, RPUSD1, MYH8
Column: NIHMS2003533-supplement-MMC6.pdf-37-STX17

Genes (42): TCIRG1, ATP1A4, ZNF688, CLVS1, CDCP2, IRAK4, SLC4A4, KRT6A, ERBIN, POTEJ, PLEC, DICER1, ABCC5, APOH, SLC25A47, LZTR1, LAMA3, PIGQ, SF3B4, ACAA2, PCYT1A, MDP1, TGM1, RP1, DENND2D, DNASE1L1, TMEM225B, ACADVL, CC2D1A, ADGRA2, TRIP11, SLC25A45, DMD, SIN3B, CFAP43, HIP1R, TSPYL2, SLC7A2, MEGF6, NOX1, EHBP1L1, KIT
Column: NIHMS2003533-supplement-MMC6.pdf-38-ENPP1

Genes (48): BIRC6, KIAA2012, KRT73, INSRR, MKKS, BOD1L1, MYOF, PNPLA2, OR6F1, SLC11A2, PPIC, TRIM32, GLMN, HMCN1, PTPN21, SQOR, FCF1, TEFM, MMEL1, EML6, RGR, BRCA2, CCDC172, EYS, IFNGR1, KIF21A, CFAP99, OR56A1, GOT1, TLN2, IFITM10, KCNN3, DST, HBE1, CACNA1F, LMNTD2, LRRCC1, SLC27A3, PIEZO1, CFP, PTH, DYSF, SACS, PMS2, AIRE, FKBP10, FFAR4, SLC6A3
Column: NIHMS2003533-supplement-MMC6.pdf-39-EYS

Genes (48): TDRD3, USH2A, ZCRB1, BBS12, SACK1A, STARD9, ACTR8, RFX8, CXCL6, ZBTB11, CCDC180, RASGRF2, BAG5, SPOUT1, PLB1, YIPF7, LRP1B, NEK9, SH3BP2, LRRC20, LRP5, GLDC, A4GNT, CAPN9, KATNA1, PTPRC, ACVRL1, GFPT1, RPGRIP1, ABTB1, LDHB, LRAT, CEL, WDR73, DNAH5, POLR3A, CLEC1B, FAN1, ATP6V0A4, GUSB, PPIC, ADAM2, CAMSAP2, SQSTM1, ITGB5, POT1, AGT, WDR24
Column: NIHMS2003533-supplement-MMC6.pdf-40-HMCN1

Genes (47): ADAR, PEPD, PIGN, SLC2A4, SPO11, PTCH1, FBXL4, COL11A1, DNAJC10, NAGLU, HYAL1, BLK, UMODL1, LOC102724197, CASKIN2, DNAH1, AMPD1, CLASRP, ZNF83, FBRS, RUVBL2, PCARE, RYR1, ZC3H18, METAP1D, NLRP2, PPM1D, ACE, ALOXE3, SH3TC2, SELE, GSTA4, IGSF10, P3H1, PLCB1, KISS1R, IGLL5, MAP2K2, IL2RG, PSAT1, RTEL1, NBEAL2, FOXN1, LAMA1, GNB4, KYNU, RORC
Column: NIHMS2003533-supplement-MMC6.pdf-41-SRRM2

Genes (46): CA4, LACTBL1, TGFB3, DYM, CACNA1G, YIF1A, NIN, NLRP14, CNGA4, SEC24D, EXO1, GPR152, FCRL3, SIX5, TIMM50, FBLN2, PDE6B, POGLUT2, SLC16A1, RAVER2, MLH1, ACADL, KRT15, CCT6B, FRZB, SACS, STAC, MED25, COL9A2, PLCH2, CTAGE6, TMPRSS3, MYBPHL, RAB23, MUSK, KPNA7, ACTR8, ATP2A3, CROT, ATXN2, ZNF845, EFHD1, KRTAP21-1, WWOX, FGD6, FAM13A
Column: NIHMS2003533-supplement-MMC6.pdf-42-GANAB

Genes (50): UTP14C, NOTUM, SLC7A14, PKHD1L1, ZEB1, GRID1, EXOC3L1, ACP7, FAP, ROM1, TRAP1, SUN1, ERAP2, KIF26B, MC1R, TRIP11, INPP5E, TPH1, KIAA1549, PDGFRA, ARID4A, ELMO3, SLC26A4, DHDDS, MYO18B, NEIL1, NEB, PKD2L2, KRT76, GALNT11, IFIH1, PEX26, SCFD1, GCH1, FGD4, EMX2, GFAP, UPF3A, ZC3H18, KDR, ZNF572, CBY3, ENTPD2, FMNL2, GSG1, TMC2, SPANXN2, PORCN, FSIP2, ZNF772
Column: NIHMS2003533-supplement-MMC6.pdf-43-IQCJ

Genes (47): ECT2L, CD74, CFAP161, ROBO2, KCNJ2, CCDC170, RAB40A, TRNT1, ITGB2, CLUH, NECTIN3, SYK, FYB2, CP, SORCS2, ALDH16A1, PDE8B, ABCD2, AHCTF1, ZNF469, CEBPA, ABCA13, SUMO4, FAM219B, MRNIP, AKR1D1, DDX24, CC2D2B, TSPEAR, ALDH4A1, A4GALT, COL7A1, ERAP2, TMC7, RYR2, FBXW7, MYO1E, LYPD3, PKD1L2, RANBP2, PIP4K2B, CCZ1B, MYH1, AOX1, TGFB1I1, IL12RB1, KIF1C
Column: NIHMS2003533-supplement-MMC6.pdf-44-EXTL1

Genes (51): DMD, PRF1, NPHS2, APP, HOXB13, PROS1, CDH23, CRISP1, STX7, PML, FLAD1, PIPOX, ALDH3A1, DHTKD1, KIF7, TTPA, TTBK2, CCDC120, CCT7, CUBN, RXYLT1, CEP250, OR10Q1, PFKM, SLCO4C1, TM4SF19, NDST4, LY96, TMC6, GNAI3, RTKN2, CES5A, DGKG, RFX7, RBPJ, SERPINA1, SLC11A2, ITGB5, JAK3, KRT73, COL6A2, MYH2, ABHD5, LRRC42, TRPM1, CFAP157, TBC1D26, POU5F2, MYG1, ACOT13, DYNC2H1
Column: NIHMS2003533-supplement-MMC6.pdf-45-RP1

Genes (47): CYP27A1, MTIF2, RAB3GAP2, SH3TC1, DGKZ, PLD1, MYH8, SHC1, PRAG1, RERE, ADCY6, ALKBH8, MSH2, BCKDHA, FGB, PIWIL1, CC2D2B, GLMP, HSPB3, SFXN2, GORAB, ERAP2, DSCAML1, CORO2A, BLK, CTNNA1, MYOT, HKDC1, MSR1, ABCD4, DTHD1, APOB, RANGRF, PRF1, ATP1A4, TRPM4, OTOG, ZFHX3, GCKR, CYP1A1, RMDN1, SDF4, NSD1, PLA2G2F, WDR76, ZMYND10, ALDH18A1
Column: NIHMS2003533-supplement-MMC6.pdf-46-COL28A1

Genes (46): CNGA2, NPEPPS, GZMB, ARG2, TAS2R46, TUT7, MPP3, PRPF31, PDPR, DGKQ, CDHR3, DCP1A, KLHL7, CPS1, CFAP57, TEP1, CRAMP1, ASB11, C5, PIEZO2, SUPT6H, SLC7A2, HAGH, BIN2, KRT222, TTLL5, DYNC2H1, SPECC1, FAT2, ASPM, GNAT2, CDH23, GRIA3, NAPG, LMBR1, SLCO1A2, TSEN34, BOD1L1, LDLRAP1, DHRS1, MFSD6L, DYSF, SOSTDC1, SDK2, TCAF1, TRIP11
Column: NIHMS2003533-supplement-MMC6.pdf-47-OR52L1

Genes (48): ACAD9, FAM131B, UGGT2, LOC102724197, POPDC2, GCM2, NRP2, ANKRD18A, BCO2, IFIT5, THSD7A, TREML2, COL4A1, ATF4, P2RX7, ZNF215, AP5Z1, EP300, CSF1R, ING3, RPEL1, CRACR2B, ECI2, CLCN2, GBF1, ABTB1, EXOSC2, PRF1, NEK1, POMGNT2, CYP7B1, C9orf57, GEMIN5, BSCL2, TCAF2, LRTM1, USH2A, SDHC, TRPA1, MYH7, FAM20C, TRMT2A, DYSF, DEFB110, PSME2, DROSHA, CD59, PDE3A
Column: NIHMS2003533-supplement-MMC6.pdf-48-ZNF229

Genes (48): HOXA9, MC2R, CRMP1, PER1, ECH1, NEK4, ITSN2, DDX41, SPAG16, GNAT1, SH2D7, DEPDC1B, LRP2, CPXM1, COL18A1, COL7A1, SNED1, DAG1, TNK2, TPTE, PSMB4, GP1BA, TREX2, SCARF2, UBE2U, AMT, NAGLU, FRAS1, CCDC78, GLIS2, RAB25, SLC1A3, SLAMF8, PTCH2, CYP1B1, C4orf54, ACTG1, TASP1, RASL10A, ZCCHC4, LZTR1, EPS8L3, DPEP2, PIGB, GALNS, SLC6A20, TMEM52, GPR151
Column: NIHMS2003533-supplement-MMC6.pdf-49-SPTBN5

Genes (49): ISX, DNER, SPATA31C2, IRAG1, TF, NDUFA8, ZP3, DGKH, ADGRA2, TIMM22, EXD1, LRP3, PFKM, PRODH2, CRAT, TNFRSF18, MYO1H, NAGA, HYDIN, IL36R, TGM6, ADAM2, FGG, C16orf89, AKAP9, MAP3K15, CC2D2A, FIBCD1, HTRA4, DYNC2I1, LAYN, MKKS, ASRGL1, ARHGEF6, HERC2, FBH1, ABCD4, OPRM1, CACNA1I, MYOM1, MVD, MEGF9, ZC3H18, GLDC, OR8J1, RIPK2, CASP6, TRIM50, ADAMTSL4
Column: NIHMS2003533-supplement-MMC6.pdf-50-POLM

Genes (14): FGF11, THSD4, SLC5A3, WNT8B, NKX2-3, ERLIN1, HERC1, KCNK6, CASP14, ARHGAP11B, DPH1, CCDC22, RXRA, CLEC11A
Column: NIHMS2003533-supplement-MMC6.pdf-51-FBXL6

Genes (14): CP, MFSD6L, ADAM2, FSIP2, BLK, FGG, PRF1, GLMN, CUBN, ADGRA2, ERAP2, HMCN1, DYSF, ZC3H18
Column: NIHMS2003533-supplement-MMC6.pdf-156-Gene_symbol

Genes (23): COL4A1, INSRR, P3H1, SULT1C4, USH2A, LACTBL1, VWA2, LOC102724197, HYDIN, ASPM, COL11A1, TPTE, AHCTF1, ATP1A4, PTCH2, PLB1, KIF26B, TRIP11, ANKZF1, RAB25, KIAA2012, LRP2, RANBP2
Column: NIHMS2003533-supplement-MMC6.pdf-157-VWA2

Genes (24): TMEM225B, RP1, EYS, PPIC, COL28A1, COL21A1, SLC7A2, DTHD1, SCN5A, FBXL6, PDE8B, ABTB1, BOD1L1, ESYT3, SLC7A14, HTN1, DBF4, MLH1, ACTR8, ACOT13, COL7A1, ITGB5, PLS1, TBXAS1
Column: NIHMS2003533-supplement-MMC6.pdf-158-MLH1

Genes (24): UTP14C, CC2D2B, LRTOMT, DYNC2H1, MYO1H, OTOG, RDX, KRT73, MYO7A, TRUB2, SLC25A45, SLC11A2, ASPN, NOTCH1, MUC5B, RTKN2, PFKM, IGHMBP2, SACS, IFITM10, CDH23, GLDC, INPP5E, F2
Column: NIHMS2003533-supplement-MMC6.pdf-159-GLDC

Genes (25): EXOC3L1, ARG2, FAN1, RYR1, SLX4, PPM1D, NAGLU, ARID4A, CFAP161, PKD1, GLIS2, MYH8, RPGRIP1, ABCD4, FBN1, MVD, NF1, ALOXE3, MYH2, CYP1A1, MYH1, HERC2, ACE, MYH7, MC1R
Column: NIHMS2003533-supplement-MMC6.pdf-160-BIVM-ERCC5_E

Genes (15): ZNF211, DMD, IKBKG, COL18A1, LZTR1, MED25, TSPEAR, MKKS, UPB1, RTEL1, MAP3K15, SLC16A8, PCNT, TMPRSS3, TRPM4
Column: NIHMS2003533-supplement-MMC6.pdf-161-TRPM4

Genes (34): PTEN, PTPN11, FANCI, GATA2, APC, SDHAF2, VWF, IGHMBP2, IHH, AHR, BLNK, CD19, FAN1, TRPM4, ARG2, HERC2, CD1B, NF1, FANCM, IKBKG, SATB1, C1S, NOTCH1, SLX4, POLR2F, TMEM98, LYN, ALKBH5, TREX1, LPP, IRAK1, SMARCE1, RECQL4, TDG
Column: NIHMS2003533-supplement-MMC6.pdf-192-Gene

Genes (38): JAK3, FCRL3, FBXW7, IGLL5, PDGFRA, CD74, SUPT6H, PMS2, TEP1, SERPINA1, IL12RB1, PTCH1, RORC, LRP1B, COL7A1, NEIL1, EXO1, SYK, ZEB1, TRPM4, AIRE, BRCA2, GZMB, POT1, PTPRC, RBPJ, MLH1, STX7, KIT, PRF1, FOXN1, RFX7, PML, MSH2, BLK, CEBPA, FAN1, DICER1
Column: NIHMS2003533-supplement-MMC6.pdf-193-TCIRG1

Genes (18): HERC2, ZP3, EP300, C5, TNFRSF18, COL7A1, NKX2-3, IL36R, POLM, SDHC, DROSHA, PTCH2, RIPK2, HOXA9, SLAMF8, PRF1, P2RX7, DDX41
Column: NIHMS2003533-supplement-MMC6.pdf-194-ARG2

Paper: PMC11258892 (part 2 of 2)
